Paper: PMC3557463
Gene lists read by software from the paper's tables and supplementary files (Rummagene). Names were converted to human gene symbols, whatever the organism studied; row order is not kept.

Column: v1.xml-Table_2-1
Genes (8): CXCR2 CD40 CCL23 RIPK2 IL38 B2M BCL6 CXCR4

Column: v1.xml-Table_2-2
Genes (8): IL9 C3 CD40LG FASLG HPRT1 IL1R1 TIRAP CCL24

Column: v1.xml-Table_2-3
Genes (8): CCL3 RPL13A C3AR1 IL1RAP TLR1 ITGB2 CEBPB FLT3LG

Column: v1.xml-Table_2-4
Genes (8): KNG1 CCL4 FOS IL1RN TLR2 GAPDH C4A CRP

Column: v1.xml-Table_2-5
Genes (8): ACTB CSF1 CCL11 IL22 CCL5 TLR3 HDAC4 LTA

Column: v1.xml-Table_2-6
Genes (7): LTB CCL13 IL22RA2 CXCL1 TLR4 IFNG CCL7

Column: v1.xml-Table_2-7
Genes (7): LY96 IL23A CCL16 IL10 CXCL10 CCL8 TLR5

Column: v1.xml-Table_2-8
Genes (8): CXCL2 IL10RB CCL17 IL23R CCR1 MYD88 VIP TLR6

Column: v1.xml-Table_2-9
Genes (8): IL6 S100A8 NFATC3 TLR7 CCR2 IL18 CCL19 CXCL3

Column: v1.xml-Table_2-10
Genes (8): S100A9 IL18RAP TNF NFKB1 CXCL5 CCR3 IL6R CCL2

Column: v1.xml-Table_2-11
Genes (8): CXCL8 CCL21 CCR4 S100A10 IL1A NOS2 CXCL6 TNFSF14

Column: v1.xml-Table_2-12
Genes (6): CCL22 IL1B CXCL9 TOLLIP NR3C1 CCR7
